Gene lists read by software from the paper's tables and supplementary files (Rummagene). Names were converted to human gene symbols, whatever the organism studied; row order is not kept.

Genes (46): CD34, LRP1, SELE, FCER1A, VWF, CD68, CD14, CD79A, PROM1, CDH19, PECAM1, KRT1, CD79B, CD8A, MZB1, KRT5, MLANA, CD3D, KRT14, MS4A1, CD24, ENG, CD163, PDGFRA, KIT, TAGLN, DES, TPSAB1, CD8B, ACTA2, KRT10, HLA-DRA, DCD, HLA-DRB1, IL1B, HLA-DRB5, FGF7, DDR1, PDGFRB, PTPRC, ICAM1, CD3G, IFNG, EPCAM, CD247, CD3E
Column: 40001_2024_2179_MOESM3_ESM.xlsx-PreCellTypeMarker-Supplementary_Table_2_Marker_genes_guiding_cell_annotation

Paper: PMC11657181
